Paper: PMC8052098
Source: Rummagene, which extracts columns of genes from supplementary tables. Genes are given as human symbols even where the study used another organism, and not in the table's order.

Column: v1.xml-Table_2-Gene
Genes (21): APOH, ALPK3, MRS2, FN1, GAS6, CTSA, HRG, EEF1B2, LY6S, F11R, GPX6, NUCB2, ISLR, TGM2, EGF, PIGR, FZD6, PAFAH1B1, WFDC2, PRSS8, GNS
